Gene lists read by software from the paper's tables and supplementary files (Rummagene). Names were converted to human gene symbols, whatever the organism studied; row order is not kept.

Genes (236): OASL, S100A7, MYO9A, IFI27, RABEP2, CSF1, METTL6, ENTPD7, IFIT2, DDX54, RELB, PSMB8, CXCL1, C18orf54, MX2, VEGFA, MTCL2, ZBTB10, DDX11, C19orf44, ICAM1, CGAS, HLA-F, SAMD9, MED13L, ATRX, LTBP1, FOS, SCAMP4, UBE2L6, TRIM69, PITPNM3, RAB40B, RSAD2, ELK4, ALDH1B1, ZC3HAV1, DDIT3, B3GNT3, LRFN3, IFITM1, BATF2, UBE2J2, PELI3, DCAF1, SP100, GCLM, HLA-G, YTHDC2, PLIN2, CXCL8, PLGLB2, DDX60, PSPC1, IGSF3, S100A9, CCL5, TAP2, TPCN2, DPYD, PLEKHB1, NEDD4L, POLR2C, HLA-B, C2orf81, PIP4K2B, TM2D1, BTN3A2, LAS1L, DBNL, ICA1, CD274, CUL4A, C2CD4A, HLA-C, SREK1IP1, PLCXD1, TRIM22, SMIM7, ASXL1, GPATCH2, CYP1A1, C1S, TAPBPL, TNFSF10, ATP10D, ARHGAP11A, PLD1, SEZ6L2, GDF15, NMI, OAS2, PARM1, GPATCH8, FXR2, ADISSP, PGAP6, BTN3A3, LARS1, ZFYVE16, HSPA5, TMEM140, PSMB7, TFG, KLHDC7B, GMPR, HMGCLL1, PCDH7, DAPP1, CALU, CCDC107, NPBWR1, AKR1C3, CEP89, IL15, EEF1A1, RIGI, IQCE, RTP4, BORCS6, PLAAT4, ATF3, FBXW2, MPP7, APOL6, RSPH3, LGALS3BP, ESCO1, CMPK2, PBRM1, CASP4, ACSF3, H2AC15, BMPR2, TNFAIP3, GPR107, ISG20, SAMD9L, TBC1D17, IL6, NLRC5, AKR1C1, H4C6, BICD1, IRF1, SAMHD1, LCN2, STS, SEC22C, CAMK2B, STMN1, TTC3, PARP12, TAOK1, IFIT3, N4BP2, PSMB9, CLCN6, H4C5, POM121, ARHGEF39, APOL1, ZNF684, IFNL1, ZFYVE26, DDX60L, C2orf15, ABCC3, CXCL10, GBP1, USP18, JAKMIP3, ZZEF1, GIMAP2, SMARCA4, IFNL2, CDK6, STEEP1, EGR1, SIGLEC15, ERCC6L2, IFNB1, IFI35, CEACAM1, FOXO4, SHFL, MYL4, YTHDC1, CFB, FBXO44, PRR14L, HERC5, CCDC71, ARHGEF26, SYDE2, STYX, ARHGAP18, ARHGAP35, ZFP90, LAMP3, TLR3, SOX13, GAPVD1, STK10, TMTC3, WNT10B, ZNF763, SPIN3, HELLS, IBA57, ACOX1, EIF3C, HLA-E, MRPL41, RPS2, LRRC37A3, NDUFS1, MMD2, CCDC18, GDF11, HIVEP2, OAS1, S100P, SP110, VTI1A, GBP3, DLG5, BIRC3, MAP3K8, XAF1, SEMA3B, AKAP8L, ZBTB38, C1GALT1, PARP14, COXFA4L3
Column: supp_gkv214_nar-00996-y-2014-File012.xlsx-Sheet1-Unnamed_2
Caption: SUPPLEMENTARY DATA

Paper: PMC4402533
